Paper: PMC12100627
Source: Rummagene, which extracts columns of genes from supplementary tables. Genes are given as human symbols even where the study used another organism, and not in the table's order.

Column: fmicb-16-1567288.nxml-Table_1-Gene
Genes (10): ITGA5, HSP90AA1, ERMP1, ATF4, PSAT1, CALM1, ANGPTL2, GARS1, PHLDB2, KPNB1
